Paper: PMC10120699
Source: Rummagene, which extracts columns of genes from supplementary tables. Genes are given as human symbols even where the study used another organism, and not in the table's order.

Column: media-2.xlsx-eQTL-caQTL-GWAS-nearest_gene; media-2.xlsx-eQTL-caQTL-GWAS-nearest_symbol
Caption: loci, but identifies specific genes, OCRs and cell types driving disease risk (Fig. 5C, **Table S1**)
Genes (40): ALMS1 ANKRD45 ASIC1 ATP2A2 B3GLCT BEND4 BST1 CLU CRTC2 CTDSPL CUL9 DNAJA3 ENOX1 FARP1 GPNMB HCN1 IP6K2 ITIH1 KCNG2 KLHDC8B MIGA2 NEK1 PAM PCDHA1 PLEKHO1 PTPRF QPCT RBM26 RERE RPS6KL1 SETD1A SOX7 SP4 SPTSSB SRPK2 TAOK2 TMEM163 ZNF281 ZNF823 ZSWIM6

Column: media-2.xlsx-eQTL-caQTL-GWAS-eGene; media-2.xlsx-eQTL-caQTL-GWAS-eGene_symbol
Caption: loci, but identifies specific genes, OCRs and cell types driving disease risk (Fig. 5C, **Table S1**)
Genes (78): AIG1 ALMS1 AMT AREL1 ATF1 B3GLCT BBS1 CCDC122 CCNT2 CDIP1 CEBPZ CHRNE CLCN3 CLU CNNM2 CNTN4 CREB3L4 CTDSPL CTSB CUL9 CYP7B1 DARS2 DDHD2 DNAJC19 ELAPOR2 ELOVL1 ELOVL7 ENDOG FARP1 FGFBP2 GALNT10 GIN1 GLT8D1 GLTP GPNMB KCNIP3 LRRFIP2 MTRFR NCKIPSD NDFIP2 NEGR1 NEK4 NMD3 NUP188 NUP42 PAM PBX1 PLPP5 PTPRU QPCT RAB27B RABGAP1L RBFA RBM26 RERE RFTN2 RNF111 RNF180 SLC16A10 SLC30A9 SP4 SRPK2 STX4 TAF6 TAOK2 TARS2 THOC7 TMCO6 TMEM219 UBAP2L WNT3 XRCC3 ZKSCAN7 ZNF281 ZNF35 ZNF589 ZNF823 ZNF835

Column: media-2.xlsx-caQTL-GWAS-eGene; media-2.xlsx-caQTL-GWAS-eGene_symbol
Caption: loci, but identifies specific genes, OCRs and cell types driving disease risk (Fig. 5C, **Table S1**)
Genes (50): ARF5 ATP6V1F BMP2K CCNT2 CDK19 CDKN3 CDT1 CHORDC1 COX19 CTDSPL CYP46A1 DCN DPYD ECM2 ENO1 FANCL FBXL4 FMN2 FOXP1 GPD2 GPR146 GRIK2 IGSF11 KLHL29 LIN7C MAD1L1 MAFB METTL15 MGAT5 MTO1 MVD MYEF2 OSBP PALLD PHLPP1 PLCL1 PRDM8 PRSS12 RCN1 SEMA3A SERP1 SH3PXD2A SLC2A13 SNCA SPCS3 SYBU TMEM128 TRIM59 VSTM2L VWCE

Column: media-2.xlsx-eQTL-GWAS-nearest_gene
Caption: loci, but identifies specific genes, OCRs and cell types driving disease risk (Fig. 5C, **Table S1**)
Genes (71): ABCA7 AKT3 APH1B APOE ATP2A2 B3GAT1 BCL2L12 BIN3 BRIP1 CD19 CHRNA5 CHRNB1 CNOT1 CNOT7 CREB3L1 CUL3 DAGLA DCDC1 DOT1L ELOVL7 EMILIN3 EP300 ESAM FANCA FURIN GAK GATAD2A GBF1 HDAC5 HSPA9 IQANK1 KIF21B L3HYPDH LIN28B LTBP3 MIPOL1 MRPL33 NCAN NUCKS1 PACS1 PCGF3 PCLO PCNX3 PICALM POLG POU5F2 PPP1R16B R3HDM2 RAB29 RETREG3 RGS6 RNF103 RUNDC3B SEPTIN3 SIKE1 SLC12A5 SLC24A4 SLC39A8 SNAP91 SND1 SPPL2B SPPL3 SSBP2 SYNE2 TMEM106B TMEM175 TXNRD1 TYW5 VPS45 WFDC12 ZNF365

Column: media-2.xlsx-eQTL-GWAS-nearest_symbol
Caption: loci, but identifies specific genes, OCRs and cell types driving disease risk (Fig. 5C, **Table S1**)
Genes (70): ABCA7 AKT3 APH1B APOE ATP2A2 B3GAT1 BCL2L12 BIN3 BRIP1 CD19 CHRNA5 CHRNB1 CNOT1 CNOT7 CREB3L1 CUL3 DAGLA DCDC1 DOT1L ELOVL7 EMILIN3 EP300 ESAM FANCA FURIN GAK GATAD2A GBF1 HDAC5 HSPA9 IQANK1 KIF21B L3HYPDH LIN28B LTBP3 MIPOL1 MRPL33 NCAN NUCKS1 PACS1 PCGF3 PCLO PCNX3 PICALM POLG POU5F2 PPP1R16B R3HDM2 RAB29 RETREG3 RGS6 RNF103 RUNDC3B SIKE1 SLC12A5 SLC24A4 SLC39A8 SNAP91 SND1 SPPL2B SPPL3 SSBP2 SYNE2 TMEM106B TMEM175 TXNRD1 TYW5 VPS45 WFDC12 ZNF365

Column: media-2.xlsx-eQTL-GWAS-eGene
Caption: loci, but identifies specific genes, OCRs and cell types driving disease risk (Fig. 5C, **Table S1**)
Genes (115): ACE ACTR1B ACTR5 ADGRF5 ADO APH1B ARB2A ATG13 ATP2A2 B3GAT1 BIN3 CCNDBP1 CD40 CHRNB1 CISD2 CNOT7 CSDE1 CUL3 CYP7B1 DAAM1 DENND1B DGKQ DNAJC24 DOT1L EED EID3 EIF3C ELAC2 EMILIN3 EP300 EPHX2 ERCC8 FADS1 FANCA FTSJ3 FURIN GAK GALNT4 GATAD2A GPM6A GPX4 HACE1 HSPA2 HYKK IMMP2L IMMT IPO9 KLC1 L3MBTL2 LGALS3 LMAN2L LRRC37A LRRC4 LRRC57 LXN MAN2A1 MED13 MEX3C MFAP4 MPPED2 MRM2 MTMR7 NAGLU NOSIP NSUN6 NT5DC3 PACS1 PCCB PCDH17 PCGF3 PCLO PCNX3 PLCL2 PLEKHJ1 PPM1N PPP2R2B PRR12 PXN RAB1B RAB29 REEP2 RGS6 RHCG RIN3 RNASEH2C RNF112 RPL12 RUNDC3B SACK1H SAR1B SDCCAG8 SETD6 SLC39A8 SLC4A1AP SLTM SNX19 SPECC1 SPPL3 SSBP2 STAT6 STK4 TIMM13 TMEM106B TMEM161B TRANK1 TSSK6 TYW5 UBE3D VPS29 VPS45 VPS9D1 VSIG2 XRN2 YWHAE ZC3H7B

Column: media-2.xlsx-eQTL-GWAS-eGene_symbol
Caption: loci, but identifies specific genes, OCRs and cell types driving disease risk (Fig. 5C, **Table S1**)
Genes (116): ACE ACTR1B ACTR5 ADGRF5 ADO APH1B ARB2A ATG13 ATP2A2 B3GAT1 BIN3 CCNDBP1 CD40 CHRNB1 CISD2 CNOT7 CSDE1 CUL3 CYP7B1 DAAM1 DENND1B DGKQ DNAJC24 DOT1L EED EID3 EIF3C ELAC2 EMILIN3 EP300 EPHX2 ERCC8 FADS1 FANCA FTSJ3 FURIN GAK GALNT4 GATAD2A GPM6A GPX4 HACE1 HSPA2 HYKK IMMP2L IMMT IPO9 KLC1 L3MBTL2 LGALS3 LMAN2L LRRC37A LRRC4 LRRC57 LXN MAN2A1 MED13 MEX3C MFAP4 MPPED2 MRM2 MTMR7 MYO18A NAGLU NOSIP NSUN6 NT5DC3 PACS1 PCCB PCDH17 PCGF3 PCLO PCNX3 PLCL2 PLEKHJ1 PPM1N PPP2R2B PRR12 PXN RAB1B RAB29 REEP2 RGS6 RHCG RIN3 RNASEH2C RNF112 RPL12 RUNDC3B SACK1H SAR1B SDCCAG8 SETD6 SLC39A8 SLC4A1AP SLTM SNX19 SPECC1 SPPL3 SSBP2 STAT6 STK4 TIMM13 TMEM106B TMEM161B TRANK1 TSSK6 TYW5 UBE3D VPS29 VPS45 VPS9D1 VSIG2 XRN2 YWHAE ZC3H7B
